Paper: PMC10776601 (part 7 of 47)
Source: Rummagene, which extracts columns of genes from supplementary tables. Genes are given as human symbols even where the study used another organism, and not in the table's order.

Column: 41598_2024_51427_MOESM2_ESM.xlsx-4_shScrDMSO_Jensen_Enrichr-Unnamed_111
Caption: DMSO and shMfn1 TMZ cells, respectively, detected in three replicates per condition (Supplementary Dataset **S1**)  Supplementary Dataset S1
Genes (37): ACP2, ADAMTS4, APEX1, CD44, CD47, CDH13, CHMP3, CHPF, CSRP1, DCTN2, DDR2, EIF4H, GLA, GPC1, GSTP1, HEXA, MMP14, NUCB1, OAF, OLA1, PAFAH1B1, PAFAH1B2, PDXK, PLAUR, PLXND1, PSMC5, PSMC6, RAC1, RANBP1, RPS3, SF3A1, SMPD1, SMPDL3A, TCP1, TKT, TPI1, TUBA1A

Column: 41598_2024_51427_MOESM2_ESM.xlsx-4_shScrDMSO_Jensen_Enrichr-Unnamed_112
Caption: DMSO and shMfn1 TMZ cells, respectively, detected in three replicates per condition (Supplementary Dataset **S1**)  Supplementary Dataset S1
Genes (35): AKR1B1, ALDOA, ANXA6, ATIC, ATP6V1B2, CACYBP, CLTC, CRIP2, CTSO, DCT, DDR2, EIF4H, ENG, GPS1, GSTP1, GUSB, LDLR, MARCKS, METRN, PAFAH1B2, PDCD6, PFKP, PHGDH, PSMC1, PSMC3, PSMC6, RAB10, RAB7A, RPL10L, RPL13, SLC16A1, SLC25A5, SMPD1, STRAP, TCP1

Column: 41598_2024_51427_MOESM2_ESM.xlsx-4_shScrDMSO_Jensen_Enrichr-Unnamed_113
Caption: DMSO and shMfn1 TMZ cells, respectively, detected in three replicates per condition (Supplementary Dataset **S1**)  Supplementary Dataset S1
Genes (37): ANXA5, ANXA6, CANX, CDC42, CHMP3, CTSD, DLD, ENG, FABP5, GLOD4, GPC6, GSN, GSTP1, HYAL1, IDE, IMPA1, MAPRE1, MET, MFGE8, NAPA, NUCB1, PAFAH1B1, PARK7, PROS1, PSMC3, PSMC6, PYGM, RAB7A, RANGAP1, RPL12, RPL13, RPS2, STX12, THBS1, TIMP1, TIMP2, TMEM106B

Column: 41598_2024_51427_MOESM2_ESM.xlsx-4_shScrDMSO_Jensen_Enrichr-Unnamed_114
Caption: DMSO and shMfn1 TMZ cells, respectively, detected in three replicates per condition (Supplementary Dataset **S1**)  Supplementary Dataset S1
Genes (35): AKR1A1, ALDOA, CAPZA1, CD44, CD63, CHPF, CSRP1, CSTB, CTSC, FABP5, FSTL1, GAPDH, GAS1, GPS1, GUSB, HSPD1, MAPRE1, MCM2, MDH1, NAPA, NME1, PLOD1, PSMB4, PSMC1, RPL10A, RPL18, RPS2, SLC25A4, SMPD1, SORT1, SYNCRIP, TCP1, TIMP1, TIMP2, TUBA1A

Column: 41598_2024_51427_MOESM2_ESM.xlsx-4_shScrDMSO_Jensen_Enrichr-Unnamed_115
Caption: DMSO and shMfn1 TMZ cells, respectively, detected in three replicates per condition (Supplementary Dataset **S1**)  Supplementary Dataset S1
Genes (35): AP2B1, APEX1, ATIC, ATP6V1B2, CD44, CD63, CD9, CST3, CSTB, CTSB, DLD, DUSP3, HINT1, HNRNPA1, MDH2, MET, NEO1, PAFAH1B1, PARK7, PCNA, PDCD6, PKM, PPP1CB, PSMB5, PSMB6, PSMC2, RPL12, RPL18, SERBP1, SLC39A10, SMPD1, STX12, TIMP1, TIMP2, TKT

Column: 41598_2024_51427_MOESM2_ESM.xlsx-4_shScrDMSO_Jensen_Enrichr-Unnamed_116
Caption: DMSO and shMfn1 TMZ cells, respectively, detected in three replicates per condition (Supplementary Dataset **S1**)  Supplementary Dataset S1
Genes (38): ANXA1, ANXA6, APEH, ATIC, CA6, CANT1, CDH2, CHMP3, CRIP2, CTSD, CTTN, DCTN2, DDR2, DLD, DUSP3, EIF3E, ENG, FSTL1, GOLM1, GPNMB, HNRNPA1, HSP90AA1, IMPA1, KIF23, PAFAH1B1, PROS1, PSMB3, PSMB4, PSMC1, RAB11A, RAB1A, RAB7A, RPL17, SERBP1, SLC25A4, STUB1, STX12, VPS4B

Column: 41598_2024_51427_MOESM2_ESM.xlsx-4_shScrDMSO_Jensen_Enrichr-Unnamed_117
Caption: DMSO and shMfn1 TMZ cells, respectively, detected in three replicates per condition (Supplementary Dataset **S1**)  Supplementary Dataset S1
Genes (37): AGRN, ALDOA, ANXA1, ARCN1, CACYBP, CANT1, CANX, CD44, CD63, CLIC1, CRIP2, CSRP1, ENG, GART, GNAI2, MANBA, MLANA, NAPA, NUCB1, NUDCD2, PFKP, PLOD1, PPM1L, PSMB1, PSMB5, PSMB6, PSMC2, QSOX1, RAB10, RAB1B, RPL10A, RPL17, RUVBL1, SF3B1, SLC7A1, TIMP2, TPI1

Column: 41598_2024_51427_MOESM2_ESM.xlsx-4_shScrDMSO_Jensen_Enrichr-Unnamed_118
Caption: DMSO and shMfn1 TMZ cells, respectively, detected in three replicates per condition (Supplementary Dataset **S1**)  Supplementary Dataset S1
Genes (35): AGRN, ANXA2, ATP6V1B2, CCL5, CD63, CDC42, CTSC, DBNL, DCPS, DDR2, DLD, FLNA, FRRS1, GALNS, GNAI2, HNRNPA2B1, IPO5, LAMP2, PAFAH1B2, PARK7, PDXK, PSMB2, PSMB4, PSMB6, PSMC5, RAN, SF3B1, SMPD1, STX12, TIMP1, TPI1, TYRP1, UCHL3, VPS4B, XPO1

Column: 41598_2024_51427_MOESM2_ESM.xlsx-4_shScrDMSO_Jensen_Enrichr-Unnamed_119
Caption: DMSO and shMfn1 TMZ cells, respectively, detected in three replicates per condition (Supplementary Dataset **S1**)  Supplementary Dataset S1
Genes (36): AHCY, ANXA1, ANXA2, ANXA6, AP2M1, APEH, ATF6B, CHPF, CTSB, DCPS, DDB1, DUSP3, ENG, EXTL2, GALC, GSTO1, GUSB, LMNA, MYH9, PAFAH1B1, PCNA, PHGDH, PPP1CB, PSMB3, PSMB4, PSMB5, PSMC6, PURB, RAB1A, RAB1B, RAB7A, RPL13, RPL19, STX12, TCEA1, VPS4A

Column: 41598_2024_51427_MOESM2_ESM.xlsx-4_shScrDMSO_Jensen_Enrichr-Unnamed_120
Caption: DMSO and shMfn1 TMZ cells, respectively, detected in three replicates per condition (Supplementary Dataset **S1**)  Supplementary Dataset S1
Genes (34): ANXA1, ATP1A2, ATP6AP1, CANT1, CD63, CDH13, CFL2, CTSD, DCTN2, ENG, FLNA, FLNB, GANAB, GPNMB, GSTO1, GSTP1, HDGF, HSP90AA1, OLFML3, PDCD6, PGAM1, PSMA5, PSMB2, PSMB5, PSMC3, RAB14, RAC1, RPL10A, RPL19, RPS9, SNCA, TIMP2, TYRP1, USP14

Column: 41598_2024_51427_MOESM2_ESM.xlsx-4_shScrDMSO_Jensen_Enrichr-Unnamed_121
Caption: DMSO and shMfn1 TMZ cells, respectively, detected in three replicates per condition (Supplementary Dataset **S1**)  Supplementary Dataset S1
Genes (35): ADSL, AHCY, ANXA2, ANXA5, APEX1, ATP1A1, BZW1, CAP1, CCT8, CLIC1, GLB1, GPS1, GRN, GSTP1, ITGA6, MGAT5, NCAM1, PGAM1, PPM1L, PROS1, PSMA6, PSMB1, PSMB2, PSMB3, PSMB5, RPS7, RUVBL1, SF3A1, SLC3A2, SNCA, STX12, TIMP1, TPI1, UBE2D3, VPS4A

Column: 41598_2024_51427_MOESM2_ESM.xlsx-4_shScrDMSO_Jensen_Enrichr-Unnamed_122
Caption: DMSO and shMfn1 TMZ cells, respectively, detected in three replicates per condition (Supplementary Dataset **S1**)  Supplementary Dataset S1
Genes (34): AGA, AGRN, ANXA1, ANXA2, ANXA5, ATP1A2, CCT3, CRMP1, CTSC, DDB1, DUSP3, FLNA, FRRS1, GAA, GNAI2, GPC1, GSTP1, HNRNPA3, IDUA, IPO5, LAMP2, MAPRE1, OLFML3, PARK7, PSMA1, PSMA7, PSMB3, PSMC1, RAB1A, RPL10L, SF3A1, SNCA, SRI, TPM4

Column: 41598_2024_51427_MOESM2_ESM.xlsx-4_shScrDMSO_Jensen_Enrichr-Unnamed_123
Caption: DMSO and shMfn1 TMZ cells, respectively, detected in three replicates per condition (Supplementary Dataset **S1**)  Supplementary Dataset S1
Genes (34): ANXA1, ATF6B, ATP1A1, ATP6AP1, CCT2, CLN5, CTSB, DDB1, DLD, FLNA, GLA, GNAI2, GPS1, GSTO1, HNRNPA3, HSPD1, IPO5, KPNA4, LMAN2, LMNA, NPM1, NUCB1, OAF, PARK7, PPP1CB, PSMA5, PSMB1, RAB1B, RPL13, RPL18, RPS8, SRI, USP14, VPS37C

Column: 41598_2024_51427_MOESM2_ESM.xlsx-4_shScrDMSO_Jensen_Enrichr-Unnamed_124
Caption: DMSO and shMfn1 TMZ cells, respectively, detected in three replicates per condition (Supplementary Dataset **S1**)  Supplementary Dataset S1
Genes (32): AHCY, ANXA1, ANXA2, APEH, ATP1A1, CANX, CCT5, CDC42, CDV3, CFL2, CHPF, FLNA, FLNB, GSN, HSPD1, KPNA2, NPM1, PAFAH1B1, PGAM1, PPP1CB, PSMA5, PSMA6, PSMB6, RPL12, RPL13, RPL35A, RPS3, RPS5, SLC7A1, TPI1, TYRP1, VPS37B

Column: 41598_2024_51427_MOESM2_ESM.xlsx-4_shScrDMSO_Jensen_Enrichr-Unnamed_125
Caption: DMSO and shMfn1 TMZ cells, respectively, detected in three replicates per condition (Supplementary Dataset **S1**)  Supplementary Dataset S1
Genes (32): ANGPT2, ANXA2, ANXA5, ATP6AP2, CCT8, CLN5, EFTUD2, FLNB, FSTL1, GPC1, HNRNPAB, IDUA, KPNA3, MLANA, NUDC, PDCD6, PSMA3, PSMA6, PURB, RAB7A, RAP2C, RPL10A, RPL13, RPL19, RPL35A, RPS2, RUVBL1, SLC3A2, SLC7A1, STX7, TCP1, TPI1

Column: 41598_2024_51427_MOESM2_ESM.xlsx-4_shScrDMSO_Jensen_Enrichr-Unnamed_126
Caption: DMSO and shMfn1 TMZ cells, respectively, detected in three replicates per condition (Supplementary Dataset **S1**)  Supplementary Dataset S1
Genes (33): AGA, ANXA2, ANXA5, ATP1A1, ATP1A2, BASP1, DDB1, DUSP3, DYNC1H1, FLNB, GSR, HNRNPAB, HSPD1, IPO5, KPNA4, LDLR, METRN, MGAT2, MGAT5, MMP14, NAPA, NCAM1, PLSCR1, PPP2CA, PROS1, PSMA3, PSMB6, PSMC3, RAB1B, THBS1, TPM1, UFC1, USP5

Column: 41598_2024_51427_MOESM2_ESM.xlsx-4_shScrDMSO_Jensen_Enrichr-Unnamed_127
Caption: DMSO and shMfn1 TMZ cells, respectively, detected in three replicates per condition (Supplementary Dataset **S1**)  Supplementary Dataset S1
Genes (32): AHCY, ATP1A1, CCT8, DBNL, EIF3L, EXTL2, GAS1, GNAI2, GPC6, GSTO1, KHSRP, KPNA2, LMAN2, MARCKSL1, METRN, PGD, PLAUR, PLOD1, PLSCR1, PPP1CB, PSMA4, PSMA5, PSMB4, PSMC3, RAP2B, RPL18, RPS2, RPS6, SNCA, THBS1, TUBB4B, TYRP1

Column: 41598_2024_51427_MOESM2_ESM.xlsx-4_shScrDMSO_Jensen_Enrichr-Unnamed_128
Caption: DMSO and shMfn1 TMZ cells, respectively, detected in three replicates per condition (Supplementary Dataset **S1**)  Supplementary Dataset S1
Genes (33): AGA, AGT, ANXA1, ANXA5, APEX1, CCT5, CDC42, CFL2, CYB5A, DCTN2, EIF3L, GPNMB, HSPD1, ILF2, KPNA3, LDLR, MAN1C1, MMP14, NPC1, NPM1, PARK7, PGAM1, PSMA1, PSMA4, PSMA6, PSMB5, RPL18, RPSA, RUVBL1, SIAE, SLC3A2, SLC7A1, STRAP

Column: 41598_2024_51427_MOESM2_ESM.xlsx-4_shScrDMSO_Jensen_Enrichr-Unnamed_129
Caption: DMSO and shMfn1 TMZ cells, respectively, detected in three replicates per condition (Supplementary Dataset **S1**)  Supplementary Dataset S1
Genes (32): ACLY, AKR1A1, ALDOC, ANXA5, APEH, APEX1, ATP1A1, ATP1A2, CCT7, CDC42, CLN5, EIF3I, GPNMB, ILF2, KPNA4, METRN, MLANA, NCAM1, NPC2, PLSCR1, PSMA1, PSMA2, PSMA3, PSMB2, RPL18, RPL19, RUVBL1, SF3B1, SLC16A1, SOD1, SORT1, USP5

Column: 41598_2024_51427_MOESM2_ESM.xlsx-4_shScrDMSO_Jensen_Enrichr-Unnamed_130
Caption: DMSO and shMfn1 TMZ cells, respectively, detected in three replicates per condition (Supplementary Dataset **S1**)  Supplementary Dataset S1
Genes (33): ACLY, AKR1A1, ATP6V1B2, CD47, CHSY3, DCPS, DDB1, DYNC1H1, EIF3I, GALC, GANAB, GOLM1, GSN, HIC2, HSPD1, KPNA2, MGAT5, MLANA, MMP14, NPC1, OAF, PSMA2, PSMB3, PSMC2, RPL10A, RPL17, RPL19, SEMA4C, SIAE, SRI, STX7, THBS1, YWHAZ

Column: 41598_2024_51427_MOESM2_ESM.xlsx-4_shScrDMSO_Jensen_Enrichr-Unnamed_131
Caption: DMSO and shMfn1 TMZ cells, respectively, detected in three replicates per condition (Supplementary Dataset **S1**)  Supplementary Dataset S1
Genes (31): AP2B1, BZW1, CACYBP, CCT5, CREG1, DDB1, EXTL2, GNAI2, GPC1, GPNMB, HADH, HNRNPA2B1, HSPD1, ILF3, KPNA3, MARCKSL1, MDH1, MGAT2, NPC2, OAF, OLFML3, PGD, PLSCR1, PSMA5, PSMC2, SF3A1, SF3B1, SORT1, TCP1, TKT, TMEM106B

Column: 41598_2024_51427_MOESM2_ESM.xlsx-4_shScrDMSO_Jensen_Enrichr-Unnamed_132
Caption: DMSO and shMfn1 TMZ cells, respectively, detected in three replicates per condition (Supplementary Dataset **S1**)  Supplementary Dataset S1
Genes (30): ACTBL2, CANX, CCT4, CD9, CDC42, CHMP3, EIF3G, GPNMB, GSR, HNRNPA2B1, ILF2, IPO5, KPNA3, LDLR, LMAN2, MAP2K1, MAPRE1, MLANA, NPM1, NUCLEOLIN, PSMA4, PSMA6, PSMB1, RAB11A, RPL19, SLC16A1, TCP1, TMEM106B, TXNRD1, UCHL3

Column: 41598_2024_51427_MOESM2_ESM.xlsx-4_shScrDMSO_Jensen_Enrichr-Unnamed_133
Caption: DMSO and shMfn1 TMZ cells, respectively, detected in three replicates per condition (Supplementary Dataset **S1**)  Supplementary Dataset S1
Genes (31): ACLY, ANGPTL2, AP2B1, ARCN1, CST3, DDB1, DLD, DNASE2, EIF3G, EIF3H, FLNA, GANAB, GAS1, GSN, HDGF, LMAN2, MAN1C1, MLANA, NAP1L1, PPP1CB, PSMA1, PSMA3, RPL19, RPS3, RPS7, RPS9, SF3A1, SLC16A1, SNCA, SRSF2, TMEM106B

Column: 41598_2024_51427_MOESM2_ESM.xlsx-4_shScrDMSO_Jensen_Enrichr-Unnamed_134
Caption: DMSO and shMfn1 TMZ cells, respectively, detected in three replicates per condition (Supplementary Dataset **S1**)  Supplementary Dataset S1
Genes (34): ANGPTL2, ARCN1, B3GNT2, CCT8, CDH13, CFL2, CYB5A, DLD, EIF3E, EIF3H, ERP29, FLNB, GART, GPNMB, GSN, HIC2, LDLR, MDH1, MGAT5, MMP14, NCAM1, NPM1, P4HB, PSMA2, PSMA5, RAB10, RAB11A, RPL13, RPS3, RPS7, SLC16A1, SNRPG, TKT, USP5

Column: 41598_2024_51427_MOESM2_ESM.xlsx-4_shScrDMSO_Jensen_Enrichr-Unnamed_135
Caption: DMSO and shMfn1 TMZ cells, respectively, detected in three replicates per condition (Supplementary Dataset **S1**)  Supplementary Dataset S1
Genes (34): CCT4, CCT7, CDH13, DNAJA1, EIF3E, EIF3F, FKBP1A, FKBP4, FLNA, FLNB, GART, GPC1, GPC6, GSN, ILF3, IST1, MDH1, MDH2, MFGE8, MLANA, NCAM1, NECAP2, OAF, PAFAH1B2, PLSCR1, PSMA6, RAB7A, RPS8, RUVBL1, SF3A1, SNRPE, SORT1, TKT, VIM

Column: 41598_2024_51427_MOESM2_ESM.xlsx-4_shScrDMSO_Jensen_Enrichr-Unnamed_136
Caption: DMSO and shMfn1 TMZ cells, respectively, detected in three replicates per condition (Supplementary Dataset **S1**)  Supplementary Dataset S1
Genes (31): ARF5, CCT8, CD44, CD47, CHSY3, CRELD2, EIF3C, EIF3F, ERP44, FKBP4, GART, GOLM1, KPNB1, LAMP2, LDLR, LMAN2, MARCKS, MDH1, MDH2, NAPA, NUCLEOLIN, PSMA4, RAB14, RPS2, RPS5, RPS8, SEMA4C, SNCA, TCP1, TXNL1, TXNRD1

Column: 41598_2024_51427_MOESM2_ESM.xlsx-4_shScrDMSO_Jensen_Enrichr-Unnamed_137
Caption: DMSO and shMfn1 TMZ cells, respectively, detected in three replicates per condition (Supplementary Dataset **S1**)  Supplementary Dataset S1
Genes (33): AGA, ALDOA, AP2B1, ARF5, ARL3, CCT4, CCT5, CD63, EIF3A, EIF3C, EIF3L, ENG, GSR, IMPDH2, KPNA4, LDLR, MAN1C1, MDH2, MET, MGAT2, NAP1L1, NEDD4, PAFAH1B2, PSMA1, PSMC5, RPS6, SLC16A1, SNRPB, SORT1, SRSF2, TCP1, TMEM106B, TUBB4B

Column: 41598_2024_51427_MOESM2_ESM.xlsx-4_shScrDMSO_Jensen_Enrichr-Unnamed_138
Caption: DMSO and shMfn1 TMZ cells, respectively, detected in three replicates per condition (Supplementary Dataset **S1**)  Supplementary Dataset S1
Genes (30): ANGPTL2, APEX1, ARCN1, CCT4, CD9, CUL1, EIF3A, EIF3B, ERP29, FLNB, GAPDH, GLO1, GOLM1, GPC6, HSPE1, KPNA2, NUCB1, PAFAH1B1, PAFAH1B2, PGD, PSMA2, PSMC6, RAB11A, RPL18, RPSA, SEMA4C, SMPDL3A, SNCA, STX12, UFC1

Column: 41598_2024_51427_MOESM2_ESM.xlsx-4_shScrDMSO_Jensen_Enrichr-Unnamed_139
Caption: DMSO and shMfn1 TMZ cells, respectively, detected in three replicates per condition (Supplementary Dataset **S1**)  Supplementary Dataset S1
Genes (30): ACLY, ARCN1, CD44, COPG2, CSTB, CUL1, DNAJA1, DYNC1H1, EIF3B, ENG, FKBP4, GAS1, GSR, HSP90B1, ILF2, KPNA3, LDLR, NAP1L1, NCAM1, NEDD4, OAF, PAFAH1B1, PSMC3, PSMC5, RAB1A, SERPINB12, SIAE, SNCA, SOD1, TKT

Column: 41598_2024_51427_MOESM2_ESM.xlsx-4_shScrDMSO_Jensen_Enrichr-Unnamed_140
Caption: DMSO and shMfn1 TMZ cells, respectively, detected in three replicates per condition (Supplementary Dataset **S1**)  Supplementary Dataset S1
Genes (31): ACLY, ANGPT2, AP2B1, APEX1, ARCN1, ASAH1, CD63, CHSY3, COPG1, CORO1C, CYB5A, DDR2, DLD, FKBP1A, GALC, GLOD4, GRN, GSN, HSP90B1, ILF3, KPNB1, MARCKS, PCNA, PSMC6, SEMA4C, SERPINB12, SF3B1, SORT1, STRAP, TCP1, USP5

Column: 41598_2024_51427_MOESM2_ESM.xlsx-4_shScrDMSO_Jensen_Enrichr-Unnamed_141
Caption: DMSO and shMfn1 TMZ cells, respectively, detected in three replicates per condition (Supplementary Dataset **S1**)  Supplementary Dataset S1
Genes (29): AGRN, ALDOC, AP2B1, ASAH1, CSTB, DNAJA2, EIF3L, ENG, GART, GRN, GSTP1, IDUA, ILF3, MGAT2, NUCB1, PSMC1, PSMC3, PSMC5, RAB10, RAB11A, RAB5C, RPL19, SEMA4C, SLC16A1, SORT1, SRSF2, STIP1, STX7, TMEM106B

Column: 41598_2024_51427_MOESM2_ESM.xlsx-4_shScrDMSO_Jensen_Enrichr-Unnamed_142
Caption: DMSO and shMfn1 TMZ cells, respectively, detected in three replicates per condition (Supplementary Dataset **S1**)  Supplementary Dataset S1
Genes (30): ANGPTL2, APEX1, ARCN1, ARF5, ARL3, ASAH1, FABP5, FKBP4, GOLM1, GPC6, HNRNPA2B1, IDUA, NAP1L1, NECAP2, NEDD4, P4HB, PABPC1, PGD, PSAP, PSMC6, PSPC1, RAB11A, RAB7A, RAP1A, RPL12, SCARB1, SERPINB12, SF3A1, TCEA1, VPS4B

Column: 41598_2024_51427_MOESM2_ESM.xlsx-4_shScrDMSO_Jensen_Enrichr-Unnamed_143
Caption: DMSO and shMfn1 TMZ cells, respectively, detected in three replicates per condition (Supplementary Dataset **S1**)  Supplementary Dataset S1
Genes (30): AP2B1, APEX1, ARCN1, CD63, CD9, CRIP2, CSF1, ESD, FKBP3, G3BP1, GLO1, GLOD4, GRN, IDUA, ILF2, LDLR, MFGE8, NUCB1, NUCLEOLIN, PAFAH1B2, PSMC3, RAB14, SERPINC1, SLC16A1, SOD1, SORT1, TCEA1, TKT, TYRP1, VIM

Column: 41598_2024_51427_MOESM2_ESM.xlsx-4_shScrDMSO_Jensen_Enrichr-Unnamed_144
Caption: DMSO and shMfn1 TMZ cells, respectively, detected in three replicates per condition (Supplementary Dataset **S1**)  Supplementary Dataset S1
Genes (31): ACLY, ALDOA, API5, ASAH1, CUL1, CYB5A, DNAJA2, FABP5, FKBP1A, FRRS1, FSTL1, GART, GSN, GSTP1, HDGF, IMPDH2, KPNB1, NUDT21, P4HB, PAFAH1B1, PLTP, PLXND1, PSMC1, RAB10, RAB11A, SEMA4B, SERPINC1, SRSF2, STUB1, TPT1, VPS4A

Column: 41598_2024_51427_MOESM2_ESM.xlsx-4_shScrDMSO_Jensen_Enrichr-Unnamed_145
Caption: DMSO and shMfn1 TMZ cells, respectively, detected in three replicates per condition (Supplementary Dataset **S1**)  Supplementary Dataset S1
Genes (29): APEX1, API5, ARCN1, ARF5, ARL3, CHPF, FUS, GNAI2, GSTP1, HIC2, HSP90B1, ITIH2, MAPRE1, MDH1, MGAT4B, NECAP2, PDCD6, PRCP, PSMC2, PSMC5, RAB10, RPL12, SEMA4C, SERPINB12, SLC16A1, SNRPG, TCEA1, TYRP1, VIM

Column: 41598_2024_51427_MOESM2_ESM.xlsx-4_shScrDMSO_Jensen_Enrichr-Unnamed_146
Caption: DMSO and shMfn1 TMZ cells, respectively, detected in three replicates per condition (Supplementary Dataset **S1**)  Supplementary Dataset S1
Genes (29): ATP1A2, CD81, CD9, EIF3A, FUS, GART, GLO1, GOLM1, GOT2, GRN, ILF3, MDH2, MGAT4B, NUCB1, PAFAH1B2, PPIH, PROS1, PSMB6, PSMC1, PSMC6, RAB14, RPL11, RPL12, SERBP1, SERPINC1, SLC3A2, SOD1, STIP1, VIM

Column: 41598_2024_51427_MOESM2_ESM.xlsx-4_shScrDMSO_Jensen_Enrichr-Unnamed_147
Caption: DMSO and shMfn1 TMZ cells, respectively, detected in three replicates per condition (Supplementary Dataset **S1**)  Supplementary Dataset S1
Genes (26): ARPC4, ASAH1, ATP1A1, ATP1A2, CD9, EEF2, EIF3A, FSTL1, GOLM1, GSTP1, HSP90B1, NUCB1, NUCLEOLIN, PAFAH1B1, PAFAH1B2, PDCD6, PLOD1, PSAP, PSMC2, PSMC3, PURB, RAB10, RPL11, SCRG1, SNRPE, SORT1

Column: 41598_2024_51427_MOESM2_ESM.xlsx-4_shScrDMSO_Jensen_Enrichr-Unnamed_148
Caption: DMSO and shMfn1 TMZ cells, respectively, detected in three replicates per condition (Supplementary Dataset **S1**)  Supplementary Dataset S1
Genes (24): AGRN, APEX1, ARPC5, ATP1A1, CD44, CLN5, COPG2, COPS4, CST3, ENG, ESD, FKBP4, FSTL1, GSR, HSPA13, IDUA, NUCB1, PARK7, PROS1, PSMC5, SEMA4B, SERBP1, SRSF2, STIP1

Column: 41598_2024_51427_MOESM2_ESM.xlsx-4_shScrDMSO_Jensen_Enrichr-Unnamed_149
Caption: DMSO and shMfn1 TMZ cells, respectively, detected in three replicates per condition (Supplementary Dataset **S1**)  Supplementary Dataset S1
Genes (24): APEH, ARCN1, CHPF, CLSTN1, COPG1, COPG2, CST6, EEF2, ENG, ERP29, G3BP1, HSPA13, HSPD1, KPNB1, NECAP2, NSFL1C, NUCB1, PLTP, PSMA7, PSMB5, PSMC1, SEMA4C, SERPINB12, SERPINC1

Column: 41598_2024_51427_MOESM2_ESM.xlsx-4_shScrDMSO_Jensen_Enrichr-Unnamed_150
Caption: DMSO and shMfn1 TMZ cells, respectively, detected in three replicates per condition (Supplementary Dataset **S1**)  Supplementary Dataset S1
Genes (24): AGRN, API5, CDC42, CLN5, COPS4, COPS6, CSTB, FKBP4, GRN, GSTP1, MGAT4B, NEDD4, P4HB, PDCD6, PLOD3, PPID, PSAP, PSMA7, PSMB2, PSMB6, PSMC5, RAB14, RPL10A, THBS1

Column: 41598_2024_51427_MOESM2_ESM.xlsx-4_shScrDMSO_Jensen_Enrichr-Unnamed_151
Caption: DMSO and shMfn1 TMZ cells, respectively, detected in three replicates per condition (Supplementary Dataset **S1**)  Supplementary Dataset S1
Genes (23): ARPC2, ASAH1, CAPZA1, CD9, CDC42, CHPF, COPG1, CST3, ESD, FUS, HSPD1, KPNB1, NSFL1C, PCNA, PLOD2, PROS1, PSMB3, PSMB4, PSMB6, PSMC6, PVR, RPL12, SNRPB

Column: 41598_2024_51427_MOESM2_ESM.xlsx-4_shScrDMSO_Jensen_Enrichr-Unnamed_152
Caption: DMSO and shMfn1 TMZ cells, respectively, detected in three replicates per condition (Supplementary Dataset **S1**)  Supplementary Dataset S1
Genes (23): AGRN, AHCY, ARPC3, COPS6, CST3, EEF2, EXTL2, GPC1, GPNMB, IDUA, IPO5, NUCB1, OLFML3, PDCD6, PLOD1, PLTP, PSMB4, PSMC2, PSMC3, RAB5C, RAN, RPL10L, RPL11

Column: 41598_2024_51427_MOESM2_ESM.xlsx-4_shScrDMSO_Jensen_Enrichr-Unnamed_153
Caption: DMSO and shMfn1 TMZ cells, respectively, detected in three replicates per condition (Supplementary Dataset **S1**)  Supplementary Dataset S1
Genes (21): AGA, ARL3, ARPC2, CAPZA2, CCL5, COPG2, COPS4, CPE, EXTL2, FABP5, FSTL1, GSTP1, LMNA, PARK7, PLOD1, PPP1CB, PROS1, PSMB5, SERPINC1, TXNDC5, VCP

Column: 41598_2024_51427_MOESM2_ESM.xlsx-4_shScrDMSO_Jensen_Enrichr-Unnamed_154
Caption: DMSO and shMfn1 TMZ cells, respectively, detected in three replicates per condition (Supplementary Dataset **S1**)  Supplementary Dataset S1
Genes (22): APEX1, ARPC3, ASNS, CREG1, DDX5, EFTUD2, GLO1, GPC1, GPS1, GSTP1, HSPA13, NSFL1C, P4HB, PARK7, PSMB5, PVR, RPL10L, RPL13, RPS15A, SIAE, TCEA1, TPP2

Column: 41598_2024_51427_MOESM2_ESM.xlsx-4_shScrDMSO_Jensen_Enrichr-Unnamed_155
Caption: DMSO and shMfn1 TMZ cells, respectively, detected in three replicates per condition (Supplementary Dataset **S1**)  Supplementary Dataset S1
Genes (22): ACO2, APEH, COPG1, COPS6, CUL1, EEF2, FLNA, FLNB, FSTL1, GPC1, GPC6, HDGF, KHSRP, LAMP1, NACA, PLOD1, PSMA7, PSMB2, PSMC1, PSMD12, RPL12, RPS15A

Column: 41598_2024_51427_MOESM2_ESM.xlsx-4_shScrDMSO_Jensen_Enrichr-Unnamed_156
Caption: DMSO and shMfn1 TMZ cells, respectively, detected in three replicates per condition (Supplementary Dataset **S1**)  Supplementary Dataset S1
Genes (22): ARPC2, CCT8, CDH2, CDK2, CFL2, COPG2, COPS8, CST6, HSP90B1, LDLR, LMAN2, NCAM1, NSFL1C, PARK7, PSMB2, PSMB3, PSMB6, PSMC2, PSMD11, RAN, RPL10A, RPL11

Column: 41598_2024_51427_MOESM2_ESM.xlsx-4_shScrDMSO_Jensen_Enrichr-Unnamed_157
Caption: DMSO and shMfn1 TMZ cells, respectively, detected in three replicates per condition (Supplementary Dataset **S1**)  Supplementary Dataset S1
Genes (21): APEH, ARPC2, ARPC3, CKB, COPG1, COPS8, FSTL1, GNAI2, IPO5, ITGB1, LAMP2, LDLR, LMAN2, MGAT2, PSMB3, PSMB4, RBM8A, RUVBL1, SERBP1, SNCA, STIP1

Column: 41598_2024_51427_MOESM2_ESM.xlsx-4_shScrDMSO_Jensen_Enrichr-Unnamed_158
Caption: DMSO and shMfn1 TMZ cells, respectively, detected in three replicates per condition (Supplementary Dataset **S1**)  Supplementary Dataset S1
Genes (20): AGA, CFL1, CPD, CPE, CSF1, CYB5A, EIF4G1, EXTL2, HSPA13, KPNA4, MCM7, NUCB1, OLFML3, PPP1CB, PSAP, PSMB1, PSMB6, PSMD13, RPL10A, SORT1

Column: 41598_2024_51427_MOESM2_ESM.xlsx-4_shScrDMSO_Jensen_Enrichr-Unnamed_159
Caption: DMSO and shMfn1 TMZ cells, respectively, detected in three replicates per condition (Supplementary Dataset **S1**)  Supplementary Dataset S1
Genes (20): AGRN, AP2B1, CFL2, CST3, CUL1, ENPP2, ESD, IPO5, ITGB1, KPNA2, LMAN2, PLXND1, PSMA7, PSMB5, RPL18, RPL7A, RPS3, SIAE, SLC16A1, TPP2

Column: 41598_2024_51427_MOESM2_ESM.xlsx-4_shScrDMSO_Jensen_Enrichr-Unnamed_160
Caption: DMSO and shMfn1 TMZ cells, respectively, detected in three replicates per condition (Supplementary Dataset **S1**)  Supplementary Dataset S1
Genes (20): ACO2, ACTG2, CHPF, DPP3, FLNA, GOLM1, GPC6, HADH, PLTP, PPP1CB, PSMB1, PSMB4, PSMB6, RAB11A, RPS15A, RUVBL1, SCPEP1, SIAE, SIRPA, WDR1

Column: 41598_2024_51427_MOESM2_ESM.xlsx-4_shScrDMSO_Jensen_Enrichr-Unnamed_161
Caption: DMSO and shMfn1 TMZ cells, respectively, detected in three replicates per condition (Supplementary Dataset **S1**)  Supplementary Dataset S1
Genes (20): ACTG1, API5, CDH2, COPS8, FLNB, GPC6, KPNA3, LAMP2, LDLR, MCM7, NRCAM, PACSIN2, PDCD6, PSMB2, PSMB3, PSMB4, PTBP1, RPS3, SOD1, SORT1

Column: 41598_2024_51427_MOESM2_ESM.xlsx-4_shScrDMSO_Jensen_Enrichr-Unnamed_162
Caption: DMSO and shMfn1 TMZ cells, respectively, detected in three replicates per condition (Supplementary Dataset **S1**)  Supplementary Dataset S1
Genes (20): BRK1, CAPZB, CFL2, EIF4G1, ENPP5, EXTL2, FDPS, FLNA, FUS, GALC, GPNMB, GSR, KPNA4, PPP1CB, PROS1, PSMB1, RPS2, SF3B1, SNCA, USP5

Column: 41598_2024_51427_MOESM2_ESM.xlsx-4_shScrDMSO_Jensen_Enrichr-Unnamed_163
Caption: DMSO and shMfn1 TMZ cells, respectively, detected in three replicates per condition (Supplementary Dataset **S1**)  Supplementary Dataset S1
Genes (20): ADAM10, AP2M1, CDH2, CKB, DCPS, EEF2, FLNB, GALNS, GSN, HSPA8, ITGB1, KPNA2, LMNA, PSMB3, PSMB5, RPL10L, RUVBL1, SEMA4C, SGCE, SPR

Column: 41598_2024_51427_MOESM2_ESM.xlsx-4_shScrDMSO_Jensen_Enrichr-Unnamed_164
Caption: DMSO and shMfn1 TMZ cells, respectively, detected in three replicates per condition (Supplementary Dataset **S1**)  Supplementary Dataset S1
Genes (21): AGA, ANGPT2, BOC, CA14, CCT5, COPS4, FLNA, HSP90AB1, KIF5B, KPNA3, LAMP2, LMAN2, MCM7, PCOLCE, PLOD1, RAB10, RPL7A, RPS15A, RPS2, TPD52L2, UBE2I

Column: 41598_2024_51427_MOESM2_ESM.xlsx-4_shScrDMSO_Jensen_Enrichr-Unnamed_165
Caption: DMSO and shMfn1 TMZ cells, respectively, detected in three replicates per condition (Supplementary Dataset **S1**)  Supplementary Dataset S1
Genes (21): API5, CAPZB, CCT4, CKB, IFNAR2, ILF2, KPNA4, MAP2K1, MDH1, ME1, NSFL1C, PARK7, PSMB1, PSMB2, RAB11A, RAB14, RPL13, RPL7A, RUVBL1, SIAE, WDR1

Column: 41598_2024_51427_MOESM2_ESM.xlsx-4_shScrDMSO_Jensen_Enrichr-Unnamed_166
Caption: DMSO and shMfn1 TMZ cells, respectively, detected in three replicates per condition (Supplementary Dataset **S1**)  Supplementary Dataset S1
Genes (21): ACLY, AGA, APEH, APLP2, COPS6, FLNB, FUS, GLB1, GM2A, GOLM1, KPNA2, LAMP2, MCM7, PGLS, PSMB3, RPL19, RPS3, RPS7, SCPEP1, SLC16A1, SOD1

Column: 41598_2024_51427_MOESM2_ESM.xlsx-4_shScrDMSO_Jensen_Enrichr-Unnamed_167
Caption: DMSO and shMfn1 TMZ cells, respectively, detected in three replicates per condition (Supplementary Dataset **S1**)  Supplementary Dataset S1
Genes (21): AP2M1, ARPC2, CCT8, EMILIN1, FKBP1A, FLNA, GSN, KPNA3, NONO, NPM1, NUCB1, OLFML3, PROCR, PTBP1, RPL10A, SCPEP1, SEMA4B, SIAE, STX7, TNPO1, USP5

Column: 41598_2024_51427_MOESM2_ESM.xlsx-4_shScrDMSO_Jensen_Enrichr-Unnamed_168
Caption: DMSO and shMfn1 TMZ cells, respectively, detected in three replicates per condition (Supplementary Dataset **S1**)  Supplementary Dataset S1
Genes (19): AGRN, ARPC3, BZW1, CAPZB, CBX1, FLNB, GALC, HIC2, IST1, LMAN2, MAP2K1, MDH1, NEO1, RPS2, SEMA4C, SF3A1, SH3GL1, SLC16A1, TPM1

Column: 41598_2024_51427_MOESM2_ESM.xlsx-4_shScrDMSO_Jensen_Enrichr-Unnamed_169
Caption: DMSO and shMfn1 TMZ cells, respectively, detected in three replicates per condition (Supplementary Dataset **S1**)  Supplementary Dataset S1
Genes (19): ACTR3, AGA, COPS4, CPE, GLA, GSN, ILF3, IPO5, LAMB1, MDH2, PGM1, PSMB1, PSMC6, RPS2, RPS7, RPS8, SHISA5, SPR, TPM4

Column: 41598_2024_51427_MOESM2_ESM.xlsx-4_shScrDMSO_Jensen_Enrichr-Unnamed_170
Caption: DMSO and shMfn1 TMZ cells, respectively, detected in three replicates per condition (Supplementary Dataset **S1**)  Supplementary Dataset S1
Genes (20): ACTR2, ADAM10, AGT, BOC, CCT7, CKB, GOLM1, HSP90AA1, MDH1, NEDD4, NSFL1C, PPP1CB, PSPC1, RAN, RPS3, RPS6, SCRN1, STX7, TPP2, USP5

Column: 41598_2024_51427_MOESM2_ESM.xlsx-4_shScrDMSO_Jensen_Enrichr-Unnamed_171
Caption: DMSO and shMfn1 TMZ cells, respectively, detected in three replicates per condition (Supplementary Dataset **S1**)  Supplementary Dataset S1
Genes (21): ACO2, ADAMTS1, AGA, ATP1B3, CD9, CDH2, COPS6, FLNA, GSR, HSP90AA1, IST1, MDH2, ME1, NUCLEOLIN, PGD, RPL18, SOD1, SORT1, TPM1, TPT1, VPS37C

Column: 41598_2024_51427_MOESM2_ESM.xlsx-4_shScrDMSO_Jensen_Enrichr-Unnamed_172
Caption: DMSO and shMfn1 TMZ cells, respectively, detected in three replicates per condition (Supplementary Dataset **S1**)  Supplementary Dataset S1
Genes (19): ARCN1, ATP1B3, CDK2, CFL2, COPS8, FLNB, GOLM1, ILF2, ITGA4, ME1, PDIA6, PGLS, RPL13A, RPS8, SIAE, SRSF2, STUB1, SULF2, TUBB4B

Column: 41598_2024_51427_MOESM2_ESM.xlsx-4_shScrDMSO_Jensen_Enrichr-Unnamed_173
Caption: DMSO and shMfn1 TMZ cells, respectively, detected in three replicates per condition (Supplementary Dataset **S1**)  Supplementary Dataset S1
Genes (19): ACLY, AGT, DCPS, EDF1, EEF1A1, EFHD2, EIF4G1, ERP29, GSR, LDLR, P4HB, PDIA6, PSMC5, RPS2, RPS6, RUVBL1, TNPO1, UBE2N, VPS37C

Column: 41598_2024_51427_MOESM2_ESM.xlsx-4_shScrDMSO_Jensen_Enrichr-Unnamed_174
Caption: DMSO and shMfn1 TMZ cells, respectively, detected in three replicates per condition (Supplementary Dataset **S1**)  Supplementary Dataset S1
Genes (20): AGRN, CCT5, CKB, COPS8, EEF1A1, ERP44, GLB1, HIC2, ITGB1, LAMP2, MYADM, NEO1, PGD, PGLS, PROCR, PSMC6, RANGAP1, RPL13A, SLC16A1, TUBB4B

Column: 41598_2024_51427_MOESM2_ESM.xlsx-4_shScrDMSO_Jensen_Enrichr-Unnamed_175
Caption: DMSO and shMfn1 TMZ cells, respectively, detected in three replicates per condition (Supplementary Dataset **S1**)  Supplementary Dataset S1
Genes (20): ACLY, ADAM17, AGA, AGT, CCT4, CD9, CMPK1, COPE, GLA, GSN, HSP90AA1, ILF2, ILF3, KPNA4, MCM7, PSMC3, PSMC5, REXO2, TNPO1, VPS37B

Column: 41598_2024_51427_MOESM2_ESM.xlsx-4_shScrDMSO_Jensen_Enrichr-Unnamed_176
Caption: DMSO and shMfn1 TMZ cells, respectively, detected in three replicates per condition (Supplementary Dataset **S1**)  Supplementary Dataset S1
Genes (19): ACLY, APEX1, EEF1A2, EIF3A, ERP44, HSP90AB1, KPNA2, MDH1, NEO1, NUCB1, NUCLEOLIN, PPIB, PSMC6, RAD23B, RANGAP1, RPL19, RPL7A, SIAE, VPS37C

Column: 41598_2024_51427_MOESM2_ESM.xlsx-4_shScrDMSO_Jensen_Enrichr-Unnamed_177
Caption: DMSO and shMfn1 TMZ cells, respectively, detected in three replicates per condition (Supplementary Dataset **S1**)  Supplementary Dataset S1
Genes (19): ACP1, DDX3X, DNAJB11, DNAJC3, DYNC1H1, FABP5, FKBP4, HDGF, HIC2, KPNA3, LDLR, MDH2, MYADM, PSMC1, PSMC5, RAD23B, RPL13A, SCPEP1, SRSF2
